Source: Rummagene, which extracts columns of genes from supplementary tables. Genes are given as human symbols even where the study used another organism, and not in the table's order.

Genes (6): C4A C3 C5 C2 C7 C6
Column: jeehp-17-35.nxml--Content_domains
Caption: The classification accuracy and consistency of the DCM are described in **Table 5**  Classification accuracy and consistency for the deterministic inputs, noisy “and” gate (DINA) modelC1C2C3C4C5C6C7C8

Paper: PMC7854565
